Gene lists read by software from the paper's tables and supplementary files (Rummagene). Names were converted to human gene symbols, whatever the organism studied; row order is not kept.

Genes (5): C2 C3 C4A C5 C6
Column: pone.0241992.s001.xlsx-Staining_time-Subject
Caption: (XLSX)  Click here for additional data file

Paper: PMC7660503
